Paper: PMC7321885 (part 3 of 6)
Source: Rummagene, which extracts columns of genes from supplementary tables. Genes are given as human symbols even where the study used another organism, and not in the table's order.

Column: mmc2.xlsx-CD8CLUST_9-names
Genes (981): ABCD4 ABRACL ABT1 ACBD5 ACOT9 ACP1 ACSF3 ACSL4 ACTN4 ACTR10 ACTR1B ACTR3 ADD1 ADH5 ADRM1 ADSS2 AFTPH AHCTF1 AIF1 AIM2 AIMP1 AIP AKAP13 AKIRIN2 AKR1B1 ALDH3A2 ALDOA ALG13 ANAPC16 ANGEL2 ANKFY1 ANKRD39 ANP32E ANTKMT ANXA1 ANXA2 ANXA2R ANXA5 ANXA6 ANXA7 AP2M1 APOBEC3G APRT ARAP2 ARF1 ARF4 ARF6 ARHGAP11A ARHGDIB ARHGEF1 ARID5A ARL2BP ARL4C ARL4D ARL6IP1 ARL6IP4 ARL6IP5 ARLN ARMC8 ARPC1B ARPC3 ARPC5 ARPC5L ARPP19 ASH1L ATG3 ATG5 ATP1B3 ATP5F1D ATP5IF1 ATP5MF ATP5MGL ATP5MK ATP5PB ATP5PD ATP6AP2 ATP6V0D1 ATP6V0E1 ATP6V1G1 ATP6V1H ATRAID ATXN1 AURKAIP1 B3GNT2 B4GALT1 BAG1 BAK1 BATF BBLN BBX BCAS2 BCL11B BCLAF1 BHLHE40 BLOC1S1 BNIP3 BNIP3L BOD1 BORCS6 BORCS7 BRIX1 BROX BSG BTF3L4 BTG1 BTN2A1 BTN3A2 BUB3 C11orf58 C14orf119 C15orf40 C18orf32 C6orf89 CACYBP CALM1 CALM2 CALM3 CALR CAMTA1 CAND1 CARD16 CARD19 CARD8 CASP3 CCDC174 CCDC186 CCDC88B CCDC97 CCL4 CCNC CCNDBP1 CCNI CCNL1 CCRL2 CCSER2 CCT2 CCT4 CCT6A CCZ1 CCZ1B CD27 CD37 CD3D CD3E CD44 CD55 CD58 CD59 CD63 CD7 CD74 CD8B CD99 CDC37 CDC37L1 CDC73 CDK17 CDS2 CEMIP2 CERS2 CFAP20 CFL1 CFLAR CGGBP1 CHCHD10 CHCHD2 CHCHD7 CHD9 CHIC2 CHLSN CHMP1B CHMP4B CHMP5 CHORDC1 CHPT1 CHRAC1 CHURC1 CIB1 CIRSR CKAP2 CKLF CLIC1 CLIP4 CMC2 CMTM3 CMTM6 CMTM7 CMTM8 CNBP CNOT6L COMMD10 COMMD5 COPE COPS3 COPS6 COPS9 COQ10B COQ9 COTL1 COX16 COX4I1 COX6B1 COX6C COX7A2 COX7A2L COX7C COX8A CREM CRYZL1 CSNK1A1 CSRNP1 CTDSPL2 CUTA CWC15 CXCR4 CYBA CYCS CYRIB CYTIP DAP DAP3 DARS1 DAZAP2 DBF4 DBI DCAF13 DDX19B DDX5 DEGS1 DENND10 DHX9 DIAPH1 DIAPH2 DNAJA1 DNAJA2 DNAJB1 DNAJB14 DNAJB6 DNAJC10 DNAJC4 DNAJC8 DNTTIP2 DOCK8 DPF2 DPM1 DPP7 DPP8 DR1 DRG2 DSTN DUSP10 DUSP14 DUSP2 DUSP4 DUT DYNC1LI1 DYNLRB1 DYNLT3 ECI2 EDF1 EEF1A1 EEF1D EEF1G EEIG1 EID1 EIF1B EIF2S1 EIF3E EIF3F EIF3G EIF3I EIF3K EIF3L EIF3M EIF4A3 EIF5A2 EIF5B EIPR1 ELAVL1 ELOB ELOC EMB EMC7 EMC8 EML4 ENY2 EPC1 ERG28 ERH ERICH1 ERP29 ESCO1 ESD ETS1 EVI2B FAM133B FAM174A FAM177A1 FAM3C FASTKD2 FBXL5 FBXW5 FERMT3 FHIP2A FIS1 FKBP1A FMC1-LUC7L2 FUBP1 FUS G3BP1 G3BP2 GABPB1 GALM GATA3 GATD3 GBP2 GCC2 GDI2 GHITM GIMAP5 GLIPR2 GLMN GLUD1 GMFG GNG2 GOLGA2 GOLPH3 GPBP1 GPM6B GPN2 GPX4 GPX7 GRB2 GRHPR GRK2 GRSF1 GSPT1 GSTP1 GTF2A2 GTF2F2 GTF3C6 GUK1 GYG1 GZMA GZMK H1-2 H2AZ1 H3-3B HCLS1 HCST HDAC2 HDDC3 HECTD1 HELQ HERPUD1 HIGD2A HLA-A HLA-B HLA-C HLA-DMA HLA-DPA1 HLA-DPB1 HLA-DQB1 HLA-DRA HLA-DRB1 HLA-E HMGB2 HNRNPA0 HNRNPA1 HNRNPC HNRNPK HNRNPM HNRNPUL1 HP1BP3 HSD17B10 HSP90AB1 HSP90B1 HSPA14 HSPA5 HSPD1 HSPH1 ICAM3 ICOS ID2 IDH2 IDI1 IER2 IER5 IFITM2 IFITM3 IFNGR1 IK IL12RB1 IL27RA IL2RG IL32 INSIG1 INSIG2 ISCA1 ISCU ISG15 ISG20 ISG20L2 ISOC1 ITGA4 ITGB1BP1 ITM2A ITM2B ITPR1 IVNS1ABP JAK1 JPT1 JTB JUNB KIF5B KIN KLF2 KLF6 KPNA2 KRCC1 KRT10 LAG3 LAIR1 LAPTM4A LAPTM5 LBH LCK LEMD3 LENG1 LEPROT LEPROTL1 LGALS1 LGALS3 LGALS8 LIMS1 LINS1 LLPH LMNA LONP2 LRP10 LSM12 LSM4 LSM6 LSP1 LSR LTN1 LYAR LYST MAFF MAGED2 MANF MAP2K1 MAP2K2 MAP4 MAP4K1 MAPK6 MATK MAX MBD1 MBNL1 MCL1 MCUB MDH1 MEA1 MED19 MED21 MED29 MED4 MED6 MESD METAP2 METTL26 METTL5 METTL9 MFAP1 MFSD11 MLF2 MLLT10 MOB1A MORF4L1 MPC2 MRPL11 MRPL14 MRPL2 MRPL21 MRPL32 MRPL33 MRPL42 MRPL44 MRPL47 MRPL54 MRPL57 MRPL9 MRPS33 MSL2 MSN MT-CO2 MT-CO3 MT-CYB MT-ND1 MT-ND2 MT-ND3 MT-ND4 MTCH2 MTFP1 MTHFD2 MTIF3 MVD MYADM MYH9 MZT2A MZT2B N4BP1 NAA10 NAA30 NAA50 NACA NAF1 NCK2 NDUFA1 NDUFAB1 NDUFB5 NDUFB6 NDUFB7 NDUFC1 NDUFS5 NEDD8 NEK1 NELFCD NELL2 NFAT5 NFE2L2 NIFK NIP7 NIPBL NKG7 NKTR NMT2 NOC2L NOP56 NOP58 NPAT NR1H2 NR4A1 NR4A2 NRBP1 NSL1 NSMCE1 NSMCE3 NT5C3A NUCLEOLIN OASL OAZ1 OCIAD2 OGA ORAI1 ORC3 OSER1 OST4 OSTC OSTF1 OXLD1 OXNAD1 OXSR1 PAIP2 PANK3 PARK7 PARP1 PBDC1 PBXIP1 PCF11 PCNP PCSK7 PDCD1 PDCD6IP PDCD7 PDCL3 PDE4B PDIA6 PDLIM2 PEBP1 PEF1 PET100 PET117 PFDN2 PFDN5 PFKFB3 PGK1 PGM2 PIGT PIK3IP1 PIK3R1 PIM1 PIM2 PIM3 PIN1 PIP4P1 PITHD1 PLIN2 PLP2 PLSCR1 PMAIP1 PML PNO1 PNP PNRC1 POGLUT1 POLDIP2 POLR1D POLR2G POLR2I POLR2J POLR2J3 POLR2K POLR2L POP5 PPCS PPIA PPIG PPIL2 PPIL3 PPM1B PPM1D PPM1K PPP1CB PPP1R12A PPP1R2 PPP2CA PPP2R1A PPP4R3B PRELID1 PRKCQ PRKD3 PRP4K PRPF18 PRPF40A PRPF8 PRRC2C PRXL2C PSENEN PSMA1 PSMA3 PSMB2 PSMB5 PSMB6 PSMB8 PSMB9 PSMD14 PSMD4 PSMD6 PSMD9 PSME2 PSMF1 PTMS PTP4A1 PTPRC PTS PTTG1 PUSL1 RAB11FIP4 RAB14 RAB3GAP2 RAB5A RAB5IF RAB6A RAD23A RALY RAN RANBP3 RANGRF RAP1A RAP2B RARA RASAL3 RASSF1 RB1 RB1CC1 RBM18 RBM3 RBM38 RBM39 RBM4 RBM8A RCN2 REL RESF1 REV3L REX1BD RGCC RGS1 RHEB RHNO1 RHOC RHOF RHOH RILPL2 RINL RLF RNF11 RNF126 RNF181 RNF213 RNF7 RNGTT RNH1 ROMO1 RPL10 RPL10A RPL11 RPL12 RPL13 RPL13A RPL17 RPL18 RPL18A RPL19 RPL21 RPL22L1 RPL23 RPL27A RPL28 RPL3 RPL30 RPL31 RPL35 RPL35A RPL36AL RPL37 RPL4 RPL41 RPL5 RPL7A RPL9 RPLP2 RPS10 RPS11 RPS12 RPS15 RPS15A RPS18 RPS19 RPS2 RPS24 RPS26 RPS27A RPS27L RPS3 RPS4X RPS5 RPSA RPSA2 RSBN1L RSF1 RSU1 RTCA RTF1 RUNX2 RUNX3 RYBP S100A6 SAFB SAMD3 SAMHD1 SAMSN1 SAR1B SARAF SART3 SBDS SBNO1 SCAND1 SCO2 SDCBP SDHA SDHB SEC23B SEC24D SELENOK SELENOS SENP5 SERF2 SERP1 SET SETX SF1 SF3A2 SF3B3 SF3B5 SFI1 SFR1 SH2D1A SH3BGRL SH3BGRL3 SHARPIN SIK1 SIL1 SKI SLA SLC25A3 SLC25A36 SLC25A38 SLC25A39 SLC38A1 SLC39A10 SLC52A2 SLFN11 SLIRP SLTM SMC4 SMCHD1 SMG1 SMPD1 SNAPC1 SNRNP27 SNRPB SNRPC SNRPN SNX1 SNX3 SOCS1 SOCS3 SOD1 SP100 SP140 SPOCK2 SQSTM1 SRP14 SRP54 SRRT SRSF2 SRSF5 SS18L2 SSNA1 SSR1 SSR4 SSU72 STARD3NL STARD7 STAT4 STK17A STK4 STUB1 STX11 STX8 SUB1 SUGT1 SUMO2 SUPT4H1 SYAP1 SYTL2 TACC3 TAX1BP1 TBC1D10A TBCB TBCD TC2N TCEA1 TDP2 TENT5C TERF2IP TEX264 TFAM TGFB1 TGIF1 THAP4 THAP7 THOC2 THOC7 TIGIT TIMM17A TM2D3 TMCO1 TMED1 TMED10 TMEM106B TMEM126A TMEM179B TMEM219 TMEM243 TMEM258 TMEM50A TMEM59 TMEM80 TMEM9B TMF1 TNFAIP8 TNFRSF1B TNFSF10 TOP2B TPI1 TRADD TRAPPC1 TRAPPC4 TRAT1 TRIM13 TRMT10C TRMT112 TRPC4AP TSC22D3 TSFM TSG101 TSN TSPAN5 TSPYL2 TSR2 TSR3 TTI1 TUBA1A TUBB TUBD1 TUBGCP2 TUT7 TWF1 TWF2 TXLNG TXNDC9 TYROBP TYW3 UBALD1 UBB UBC UBE2D2 UBE2D3 UBE2N UBE2V1 UBL5 UBL7 UBQLN1 UBXN1 UBXN4 UNK UPF2 UQCC5 UQCR10 UQCRC2 UQCRQ URGCP UROS USP10 USP16 USP25 USP48 USP5 UTP23 UXS1 VAMP8 VIM VKORC1 VNN2 VPS29 VPS37B WBP4 WDR74 WIPF1 WNK1 WWP2 XBP1 XRCC6 YIF1B YPEL5 ZBED6 ZBTB21 ZBTB32 ZC3H7A ZDHHC7 ZFAND5 ZFC3H1 ZFP36L2 ZFPL1 ZMYM2 ZMYM6 ZNF224 ZNF267 ZNF331 ZNF430 ZNF593 ZNF622 ZNF764 ZNF80 ZNF830 ZNHIT1 ZRANB2

Column: mmc2.xlsx-CD8PROLIF-names
Genes (978): ABRACL ACADVL ACAT2 ACOT7 ACP1 ACTB ACTG1 ACTL6A ACTR3 ACYP1 ADRM1 AHSA1 AIP AK2 AKR1A1 ALDOA ALOX5AP ANAPC11 ANAPC15 ANKRD28 ANP32B ANP32E ANXA11 ANXA2 ANXA5 ANXA6 AP2B1 AP2M1 AP2S1 AP3S1 APOBEC3B APOBEC3G ARF1 ARF5 ARHGAP11A ARHGAP15 ARHGDIA ARHGDIB ARHGEF1 ARID5B ARL6IP1 ARL6IP4 ARL6IP6 ARLN ARPC1B ARPC2 ARPC3 ARPC5 ARPC5L ARPP19 ARRB2 ASF1A ASF1B ASPM ATAD2 ATAD5 ATF1 ATF3 ATF6B ATP1B3 ATP5F1A ATP5F1B ATP5F1C ATP5F1E ATP5IF1 ATP5MC2 ATP5MC3 ATP5ME ATP5MF ATP5MG ATP5MJ ATP5MK ATP5PD ATP5PF ATP5PO ATP6V1F AURKA AURKAIP1 AURKB BABAM1 BACC1 BAG1 BAG3 BANF1 BATF BAX BAZ1A BAZ1B BBLN BCL2L12 BIN1 BIRC5 BLM BLOC1S1 BLOC1S2 BRCA2 BRK1 BSG BST2 BTG3 BUB3 BUD31 C11orf58 C12orf57 C12orf75 C19orf53 C1orf35 C4orf46 CACYBP CALM2 CALM3 CAP1 CAPZA2 CAPZB CARD16 CARHSP1 CBFB CBX3 CBX5 CCDC12 CCDC124 CCDC167 CCDC34 CCL3 CCNA2 CCNB1 CCNB2 CCNG1 CCT2 CCT3 CCT4 CCT5 CCT6A CCT8 CD164 CD2 CD38 CD3D CD52 CD58 CD59 CD63 CD70 CD74 CD9 CD96 CD99 CDC20 CDC25B CDC37 CDC45 CDCA2 CDCA3 CDCA4 CDCA5 CDCA8 CDK1 CDK2AP2 CDKN2A CDKN2C CDKN3 CDT1 CENPA CENPE CENPF CENPH CENPK CENPL CENPM CENPN CENPU CENPW CEP152 CEP295 CEP55 CEP57 CFL1 CHCHD2 CHMP4A CHMP5 CIAO2A CIAO2B CISD2 CKAP2 CKAP2L CKAP5 CKLF CKS1B CKS2 CLEC2B CLEC2D CLIC1 CLK1 CLPP CLSPN CLTA CMC2 CMTM6 CNIH4 CNN2 COMMD4 COMMD8 COPE COPS6 COPS8 COPS9 CORO1A COTL1 COX16 COX17 COX4I1 COX5A COX5B COX6A1 COX6B1 COX6C COX7A2 COX7B COX8A COXFA4 CRIP1 CSNK2B CTLA4 CTNNAL1 CTSC CTSD CWF19L2 CXCL13 CYB5B CYBC1 CYC1 CYCS CYRIB CYTIP DAD1 DBF4 DBI DBNL DCK DCP2 DCTN3 DCXR DDA1 DDT DDX39A DECR1 DEK DGCR6L DGUOK DLGAP5 DNAJB1 DNAJB11 DNAJC1 DNAJC15 DNAJC8 DNAJC9 DNMT1 DNPH1 DPY30 DRAP1 DTYMK DUSP10 DUSP4 DUSP5 DUT DYNC2I2 DYNLL1 DYNLRB1 DYNLT1 EAPP EBP ECI2 EDF1 EID1 EIF1AY EIF2S2 EIF4E EIF4H EIF5A EIF5B EIF6 ELOB ELOC EMC4 EMC6 EMP3 ENO1 ENSA ENTPD1 ENY2 ERH ERP29 ESCO2 ETFA ETFB EVL EWSR1 EXOSC8 EZH2 FAAP20 FABP5 FAM111A FAM111B FAM3C FAM50A FANCI FBXO5 FDFT1 FDPS FEN1 FIBP FIS1 FKBP1A FKBP2 FKBP5 FMC1-LUC7L2 FRG1 FXYD5 GABARAP GABARAPL2 GAPDH GATA3 GDI2 GEM GET3 GFUS GGCT GGH GGNBP2 GINS2 GLOD4 GMFG GMNN GNG5 GNLY GOT1 GPBP1 GPX4 GRHPR GSDMD GSTO1 GSTP1 GTF2A2 GTF3C6 GTSE1 GUSB GZMA GZMB H1-10 H1-2 H1-3 H1-4 H1-5 H2AC14 H2AC17 H2AC20 H2AX H2AZ1 H2AZ2 H4C3 HAT1 HAUS1 HAVCR2 HDAC1 HERPUD1 HIF1A HIGD1A HIGD2A HINT1 HINT2 HIRIP3 HJURP HLA-A HLA-DMA HLA-DPA1 HLA-DPB1 HLA-DQA1 HLA-DQA2 HLA-DQB1 HLA-DRA HLA-DRB1 HLA-DRB5 HLA-F HMGB1 HMGB2 HMGB3 HMGN1 HMGN2 HMGN3 HMMR HNRNPA0 HNRNPA1 HNRNPA2B1 HNRNPA3 HNRNPAB HNRNPC HNRNPD HNRNPDL HNRNPF HNRNPH3 HNRNPK HNRNPM HNRNPR HP1BP3 HPF1 HPRT1 HSBP1 HSD17B10 HSP90AA1 HSP90B1 HSPA14 HSPA1A HSPA1B HSPA8 HSPB1 HSPD1 HSPE1 HSPH1 IAH1 ID2 ID3 IDH2 IDH3B IFI16 IFI27L2 IFI6 IFNG IFT25 IL2RB ILF2 IP6K2 IQGAP1 ITGA1 ITGAE ITM2A ITM2C JPT1 JTB JUN KATNBL1 KDELR2 KIF11 KIF14 KIF15 KIF20B KIF22 KIF23 KIF2C KIF5B KIFC1 KLRC2 KNL1 KPNA2 KRT10 LAG3 LAGE3 LAMTOR5 LAPTM5 LAYN LBR LCP1 LDHA LDHB LDLRAD4 LGALS1 LIG1 LMNB1 LRPAP1 LRR1 LRRFIP1 LSM1 LSM14A LSM2 LSM3 LSM4 LSM5 LSM6 LSM7 LSP1 LUC7L3 LY6E LYST MACROH2A1 MAD2L1 MAD2L2 MAGOH MAGOHB MANF MAPRE1 MCM3 MCM5 MCM7 MDH1 MEA1 MEAF6 MED4 MELK METAP2 METTL26 MFAP1 MGST3 MICOS10 MIEN1 MIF MIS18BP1 MKI67 MMADHC MPC1 MPC2 MRPL11 MRPL13 MRPL18 MRPL22 MRPL23 MRPL28 MRPL41 MRPL51 MRPL52 MRPL54 MRPL55 MRPL57 MRPS16 MRPS18C MRPS21 MRPS34 MRPS6 MT1F MT2A MTCH2 MTHFD2 MTLN MXD3 MYL12A MYL12B MYL6 MZT1 MZT2A MZT2B NAA38 NAMPT NAP1L1 NASP NCAPG NCOR1 NDC80 NDUFA1 NDUFA11 NDUFA12 NDUFA13 NDUFA2 NDUFA3 NDUFA6 NDUFA9 NDUFAB1 NDUFAF3 NDUFB1 NDUFB10 NDUFB11 NDUFB2 NDUFB3 NDUFB4 NDUFB5 NDUFB6 NDUFB7 NDUFB9 NDUFC2 NDUFS3 NDUFS5 NDUFS6 NDUFS7 NDUFS8 NDUFV2 NEDD8 NME1 NONO NOP10 NOP56 NR4A1 NR4A2 NRBF2 NSL1 NUCB1 NUCB2 NUCKS1 NUDC NUDCD2 NUDT1 NUDT21 NUDT5 NUF2 NUP107 NUSAP1 OCIAD2 ORC6 OSER1 OSGEP OSTC OSTF1 P4HB PA2G4 PAFAH1B3 PAPOLA PARK7 PARP1 PARVG PAXX PBK PCBP2 PCLAF PCMT1 PCNA PCNP PDAP1 PDCD1 PDCD10 PDIA4 PDIA6 PET100 PFDN1 PFDN2 PFDN4 PFN1 PGK1 PHB1 PHF19 PHF5A PHIP PHLDA1 PHPT1 PIH1D1 PIN1 PIN4 PKM PLEKHJ1 PLGRKT PLK1 PLK4 PLP2 PLSCR1 PMAIP1 PMF1 PNKD PNN POLE4 POLR2C POLR2E POLR2G POLR2J POLR2K POLR3GL POMP POP7 PPA1 PPDPF PPIA PPIB PPIG PPM1G PPP1CA PPP1CC PPP1R12A PPP1R18 PPP1R7 PPP2CA PPP2R3C PPP4C PPP4R2 PPT1 PRC1 PRCC PRDX1 PRDX2 PRDX3 PRDX5 PRDX6 PRP4K PRPF38B PRPF40A PRR13 PSIP1 PSMA1 PSMA3 PSMA4 PSMA5 PSMA7 PSMB1 PSMB10 PSMB2 PSMB3 PSMB6 PSMB7 PSMB8 PSMB9 PSMC3 PSMC5 PSMD11 PSMD13 PSMD14 PSMD4 PSMD7 PSMD8 PSMD9 PSME1 PSME2 PSMG2 PTGES3 PTMA PTMS PTPN7 PTPRCAP PTTG1 PUF60 PYCARD PYURF RAB11A RAB27A RAB2A RAB5IF RAB7A RAC2 RACGAP1 RAD21 RAD23A RAD51AP1 RAD51C RALY RAN RANBP1 RANGRF RAP1A RAP1B RBBP7 RBM17 RBM25 RBM8A RBMX RBPJ RBX1 RDX REEP4 REEP5 RER1 RFC2 RFC4 RGS1 RGS2 RHEB RHNO1 RHOA RIF1 RNASEH2A RNASEH2C RNF167 RNF5 RNH1 RNPS1 ROMO1 RPA2 RPA3 RPL39L RPS19BP1 RPS27L RPSA2 RRM1 RRM2 RRP7A RSRC1 RSRC2 RTF1 RTN3 RTRAF RUNX3 RUVBL2 S100A10 S100A11 S100A4 SAC3D1 SACK1D SAE1 SAMSN1 SCAND1 SCP2 SDCBP SDF2L1 SDHA SEC11A SEC61B SEC61G SELENOH SELENOS SERF2 SF3A2 SF3B2 SF3B5 SF3B6 SGO1 SGO2 SH2D1A SH2D2A SH3BGRL3 SH3KBP1 SHCBP1 SIRPG SIT1 SIVA1 SKA2 SLC25A3 SLC25A5 SLC3A2 SLIRP SLTM SMC1A SMC2 SMC3 SMC4 SMDT1 SMS SNF8 SNRNP25 SNRNP40 SNRNP70 SNRPA SNRPA1 SNRPB SNRPC SNRPD1 SNRPD2 SNRPD3 SNRPE SNRPF SNRPG SNX3 SNX5 SOD1 SON SOX4 SP100 SP110 SP3 SPAG7 SPC25 SPCS1 SPCS2 SRA1 SRI SRP14 SRP19 SRP9 SRRM1 SRSF11 SRSF2 SRSF3 SRSF4 SSBP1 SSNA1 SSRP1 STIP1 STMN1 STMP1 STX11 SUB1 SUMO1 SUMO2 SUMO3 SUN2 SUPT16H SUPT3H SVIP SYF2 TACC3 TAF12 TAF9 TALDO1 TANK TAP1 TAX1BP1 TBC1D10C TBCA TCEA1 TEX30 THRAP3 THYN1 TIGIT TIMM10 TIPRL TK1 TMA7 TMBIM6 TMCO1 TMEM106C TMEM107 TMEM109 TMEM11 TMEM14A TMEM14B TMEM230 TMEM242 TMEM258 TMEM50A TMEM59 TMPO TMSB10 TMSB4X TNFRSF18 TOP2A TPI1 TPM3 TPM4 TPR TPX2 TRA2B TRAPPC1 TRAPPC4 TRIR TRMT112 TROAP TSG101 TSPO TSTD1 TUBA1B TUBB TUBB4B TWF2 TXN TXNDC17 TYMS U2AF1 UBB UBE2A UBE2C UBE2D2 UBE2D3 UBE2I UBE2L3 UBE2L6 UBE2T UBE2V2 UBL5 UBXN1 UCP2 UFD1 UPF3B UQCC2 UQCR10 UQCRC1 UQCRFS1 UQCRH UQCRQ USP1 VAMP8 VAPA VCAM1 VCF1 VDAC1 VDAC2 VDAC3 VIM VMA21 VPS28 VPS29 VRK1 WDR1 WDR54 WDR83OS WTAP XRCC5 YEATS4 YWHAB YWHAH YWHAQ YWHAZ ZC3H12A ZCRB1 ZDHHC12 ZFAND2A ZNF207 ZNF706 ZWINT

Column: mmc2.xlsx-CD4CM-names
Genes (947): AARSD1 ABHD14B ABLIM1 ABRAXAS1 ACADSB ACSL6 ACTN1 ADD3 ADPRS ADTRP AHNAK AIDA AIF1 AIG1 AK5 AKAP8 AKIRIN1 ALG13 ALKBH5 ALKBH7 AMD1 ANK3 ANKH ANKRD12 ANKRD26 ANP32B ANXA1 ANXA2R AP3M2 APBA2 APBB1 APEX1 APP ARAP2 AREG ARF6 ARFGEF1 ARHGAP15 ARHGAP5 ARHGEF10 ARHGEF18 ARID5A ARL4A ARL4C ARMCX5 ARMH1 ARRDC2 ATP1A1 ATP2B1 ATXN7 AVPI1 BACH2 BAZ1A BBS9 BBX BCAS2 BCAS4 BCL11B BCL2 BCL7B BCL9L BDH1 BEX2 BEX4 BEX5 BIRC2 BIRC3 BLOC1S4 BLTP1 BLTP2 BNIP3 BTF3 BTG1 BTG2 C1QBP C1orf162 C1orf56 C6orf120 C9orf72 CA5B CALM1 CALM2 CAMK1D CAMK2G CAMK4 CAMLG CAPN7 CBR3 CCDC59 CCDC88A CCND3 CCNG1 CCNH CCNI CCR4 CCR6 CCR7 CD28 CD37 CD44 CD47 CD48 CD55 CD6 CDC14A CDC42SE1 CDC42SE2 CDK17 CDK5RAP1 CDKN1A CDKN2D CEBPB CELF2 CERK CERS6 CFAP36 CFP CH25H CHD1 CHD2 CHD7 CHMP1B CHRAC1 CHRNE CIB1 CLEC2B CLN8 CMPK1 CMTM7 CMTM8 CNBP CNOT6L CNOT7 COL18A1 COMMD6 COP1 CORO7 COX4I1 CPQ CRBN CREM CRIP2 CRK CRTC3 CSDE1 CSGALNACT1 CSKMT CSRNP1 CSTF2T CTH CTSL CXCL16 CXCR4 CXCR5 CYB5R1 CYCS CYLD CYP4V2 CYSLTR1 CYSTM1 CYTH1 DAP3 DCTN6 DCXR DDIT3 DDIT4 DDX18 DDX20 DDX21 DDX3X DDX5 DDX50 DEAF1 DENND4A DESI2 DHCR7 DHX9 DIMT1 DIPK2A DIS3 DNAJB6 DNAJB9 DNAJC19 DNTTIP2 DPEP2 DPM1 DPP4 DPYD DSTN DUSP14 DYNLL2 DYNLT3 EBPL EEF1A1 EEF1B2 EEF1D EEF1G EEF2 EEFSEC EEIG1 EGLN2 EIF1 EIF1AX EIF2A EIF2S3 EIF3A EIF3D EIF3E EIF3F EIF3G EIF3H EIF3K EIF3L EIF3M EIF4A2 EIF4A3 EIF4B EIF4G2 ELF1 ELL2 EMD EMG1 EML4 EMP1 EPB41 EPC2 EPOR ERF ERO1B ERP29 ETFRF1 ETS2 ETV3 EVA1C EVI2B EXOSC6 EZR F2RL1 FAAH2 FADS3 FAM107B FAM162A FAM177A1 FAM241A FASTKD2 FAU FBL FBLN5 FBXL3 FBXO21 FBXO34 FCMR FHIT FHL1 FKBP11 FKBP5 FLT3LG FOXP1 FTH1 FXYD1 FXYD5 FXYD7 FYB1 FYN FYTTD1 GCLM GCNA GCSAM GGPS1 GIMAP1 GIMAP2 GIMAP4 GIMAP5 GIMAP7 GKAP1 GLIPR1 GLUD1 GLUL GNA13 GNG7 GNL3 GPCPD1 GPR132 GPR171 GPR18 GPR183 GREM2 GRK5 GRPEL1 GRWD1 GSPT1 GSTM3 GTF2B GTPBP4 H3-5 H4C3 HAUS3 HAX1 HBP1 HDGFL3 HECA HECTD1 HELQ HERC1 HERPUD2 HGSNAT HIF1A HMOX2 HNRNPA0 HNRNPA1 HNRNPAB HNRNPDL HNRNPF HNRNPH2 HNRNPU HNRNPUL1 HOOK1 HOOK2 HPCAL4 HSBP1L1 HSD17B11 HSF1 HSPA5 HSPA9 HUS1 ICAM2 IDH3A IDI1 IDS IER2 IFITM1 IFITM3 IFNGR1 IFNGR2 IGSF22 IKZF1 IL7R IMMP2L IMPDH2 INPP4A INPP4B IRF2BP2 IRF2BPL IRF7 ISCA1 ISG20L2 ISYNA1 ITGA6 ITK ITPKB JADE1 JMJD1C JOSD1 JUNB JUND KANSL2 KAT6A KCNA3 KDM4C KDM6B KDSR KHDRBS1 KIAA1143 KIAA1191 KLF11 KLF12 KLF2 KLF3 KLF5 KLF9 KLHL18 KLHL36 KLHL5 KMT2C KPNA5 KRAS LDHA LDHB LDLR LDLRAP1 LEAP2 LEF1 LEPROTL1 LETMD1 LINS1 LITAF LMNA LMO7 LPAR2 LPAR6 LRIG1 LRRC41 LRRFIP1 LSR LUC7L LYPD3 LYRM7 LYSMD3 MACO1 MAFF MAL MALSU1 MAN2A1 MANF MAP3K4 MAPK1IP1L MARCKSL1 MASTL MAT2A MBP MCL1 MCUB MED16 MED26 MEPCE METTL16 MGA MGAT4A MGAT5 MIA3 MICU2 MID1IP1 MIDN MIF MLF1 MMGT1 MORC3 MORF4L2 MPP7 MRPL1 MRPS24 MSL2 MSL3 MTHFD2 MTMR6 MTRFR MX2 MXI1 MYADM MYBL1 MYC N4BP2 NABP1 NACA NACA2 NAE1 NAF1 NANS NAP1L1 NBEAL1 NCOA7 NDEL1 NDFIP1 NDST2 NDUFAF4 NDUFV2 NELL2 NFATC1 NFE2L2 NME1-NME2 NME4 NMI NOL10 NOL11 NOLC1 NOP16 NOP53 NOP56 NOSIP NPM1 NR1D2 NR1H2 NR4A2 NSG1 NSMCE3 NUCB2 NUCLEOLIN NUDT15 NUP160 NUS1 NXT1 OAT OPA3 OSBPL8 OXR1 P2RY14 P2RY8 PABPC1 PABPC4 PAF1 PARD6A PASK PATJ PCBP2 PCGF5 PCSK1N PDCD4 PDCL PDE12 PDE3B PDE4B PDP1 PELI2 PER1 PFDN5 PFKFB3 PGAP1 PGRMC1 PGRMC2 PHF1 PHF20 PHLDB1 PHLDB3 PIK3IP1 PIK3R1 PIP4P1 PITHD1 PITPNC1 PJA2 PKNOX1 PLAC8 PLAUR PLEKHA1 PLEKHB1 PLK3 PMEPA1 PNP PNPLA4 PNPLA8 PNRC1 PNRC2 POGK POLB POLR1C POLR1E POLR3E PPIL4 PPP1CB PPP1R10 PPP1R15B PPP1R3E PPP2R5C PRKAA1 PRKCA PRKRA PRKX PRMT2 PRMT9 PRPF6 PRPF8 PRPS1 PRPS2 PRR7 PRXL2C PTGER2 PTGER4 PTGES3 PTMA PUS3 PWP2 PXN QSOX2 R3HDM2 RAB20 RAB22A RAB33B RAB3GAP1 RACK1 RALA RALGPS2 RANBP2 RAP2B RAPGEF6 RASA3 RASGRP2 RASL11A RASSF1 RB1 RBBP5 RBL1 RBL2 RBM38 RBMS1 RBMX RCAN3 RCBTB2 RCOR1 RDH14 RELA RELB RETREG1 RGCC RGMB RIC3 RIF1 RILPL2 RIPK2 RLIG1 RLIM RNASET2 RNF11 RNF125 RNF126 RNF130 RNF138 RNF139 RNF149 RNF168 RNF19A RNF24 RNPS1 RPL10 RPL10A RPL11 RPL12 RPL13 RPL13A RPL14 RPL15 RPL17 RPL18 RPL18A RPL19 RPL21 RPL22 RPL23 RPL23A RPL24 RPL26 RPL27 RPL27A RPL28 RPL29 RPL3 RPL30 RPL31 RPL32 RPL34 RPL35 RPL35A RPL36 RPL36A RPL36AL RPL37 RPL37A RPL38 RPL39 RPL4 RPL41 RPL5 RPL6 RPL7 RPL7A RPL7L1 RPL8 RPL9 RPLP0 RPLP1 RPLP2 RPP14 RPS10 RPS11 RPS12 RPS13 RPS14 RPS15 RPS15A RPS16 RPS17 RPS18 RPS19 RPS2 RPS20 RPS21 RPS23 RPS24 RPS25 RPS26 RPS27 RPS27A RPS28 RPS29 RPS3 RPS3A RPS4X RPS4Y1 RPS5 RPS6 RPS6KA3 RPS7 RPS8 RPS9 RPSA RPSA2 RRP1B RSBN1 RSL1D1 RSL24D1 RUBCN S1PR1 S1PR4 SAMHD1 SARAF SATB1 SBDS SC5D SCAMP4 SCML1 SCML4 SCO2 SDCBP SDE2 SDR42E2 SELENOK SELENOM SELL SEMA4D SENP2 SERINC3 SERINC5 SERP1 SERPINB6 SERTAD1 SESN3 SETD2 SF1 SFI1 SFMBT1 SFPQ SFXN1 SGF29 SGK1 SGK3 SH2D3A SH3BP5 SH3TC1 SH3YL1 SHISAL2A SIAH2 SIK1 SINHCAF SKI SKIL SLBP SLC10A3 SLC16A3 SLC22A17 SLC25A32 SLC25A6 SLC2A14 SLC2A3 SLC30A7 SLC31A2 SLC36A4 SLC38A1 SLC38A2 SLC39A8 SLC40A1 SLC71A1 SLC7A1 SLC8B1 SLFN11 SMCHD1 SMDT1 SMIM26 SNAPC1 SNN SNRK SOCS1 SOCS3 SOD2 SORBS3 SORL1 SP3 SPART SPINK2 SPINT2 SREBF2 SSB SSBP2 SSH2 SSR2 ST3GAL1 STAT4 STAU1 STK17A STK38 STK4 STMN3 STOM STRAP STX5 SUCO SVIL SVIP SYAP1 SYPL1 TAF4B TARBP1 TBC1D15 TBPL1 TC2N TCEA3 TCEAL3 TCERG1 TCF7 TCP11L2 TECR TENT5A TESPA1 TFIP11 TGFB1 TGFBR2 THAP5 THAP7 THUMPD1 TIMM10 TIMM10B TIMM9 TINF2 TIPARP TKT TLE4 TLE5 TLNRD1 TM9SF3 TMED7 TMEM123 TMEM131L TMEM156 TMEM184B TMEM204 TMEM243 TMEM38B TMEM45B TMEM63A TMEM71 TMF1 TNFAIP8 TNFSF8 TNRC6B TOB1 TOMM20 TOMM7 TOP1MT TP53BP2 TPT1 TRABD2A TRADD TRAF4 TRAPPC10 TRAT1 TRIM4 TRIM44 TRMT10C TRMT6 TSHZ2 TSPAN18 TSPYL1 TTC19 TTC3 TTC39B TTC9 TUBA1B TUBB2A TUBB4B TUFT1 TUT4 TWF1 TXK TXLNG U2AF1 UAP1 UBA5 UBA52 UBAC2 UBASH3B UBE2B UBE2D1 UBE2Q2 UBL3 UBXN1 ULBP2 UNK USP10 USP3 USP36 USP37 USP53 UTP3 UTRN UXT VAPA VIM VPS37B VSIG1 WDR37 WDR43 WDR47 WDR74 WDR82 WNT7A WTAP XBP1 XPO6 XRN2 YARS2 YBX1 YES1 YPEL5 ZBTB10 ZBTB11 ZBTB16 ZBTB20 ZBTB21 ZBTB35 ZC3H8 ZFAND1 ZFP36 ZFP36L2 ZFYVE16 ZFYVE27 ZNF10 ZNF14 ZNF140 ZNF148 ZNF165 ZNF250 ZNF274 ZNF331 ZNF383 ZNF430 ZNF506 ZNF581 ZNF675 ZNF681 ZNF721 ZNF770 ZNF786 ZNF830 ZNF90 ZNF91 ZNG1B ZNG1E ZNRF3 ZPR1 ZSCAN18

Column: mmc2.xlsx-CD4IL2RAHI-names
Genes (978): ABI1 ABRACL ACADVL ACOT9 ACP5 ACTB ACTG1 ACTN4 ACTR3 ADAT2 ADI1 ADRM1 ADTRP AIMP1 AIP AKIP1 AKIRIN2 ALDOA ANAPC11 ANAPC16 ANKRD10 ANP32A ANXA11 ANXA2 ANXA5 ANXA6 ANXA7 AP2M1 AP2S1 APLP2 APOBEC3C APOBEC3G APOLD1 APRT ARF1 ARF6 ARHGDIB ARID5B ARL6IP1 ARL6IP4 ARL6IP5 ARLN ARPC1B ARPC2 ARPC3 ARPC4 ARPC5 ARPC5L ARPP19 ATOX1 ATP1B1 ATP5F1A ATP5F1B ATP5F1C ATP5F1D ATP5F1E ATP5IF1 ATP5MC1 ATP5MC2 ATP5MC3 ATP5ME ATP5MF ATP5MG ATP5MJ ATP5MK ATP5PB ATP5PD ATP5PF ATP5PO ATP6AP2 ATP6V0B ATP6V0E1 ATP6V1D ATP6V1E1 ATP6V1F ATP6V1G1 ATRAID ATRX AURKAIP1 B2M BABAM2 BANF1 BATF BAX BBLN BEX3 BID BIRC3 BLOC1S1 BOLA3 BRK1 BSG BST2 BTG3 BTN3A2 BUB3 BUD23 BUD31 BZW1 C11orf58 C12orf57 C19orf53 C3AR1 CACYBP CADM1 CALM2 CALM3 CAP1 CAPZA2 CAPZB CARD16 CARHSP1 CASP1 CASP4 CAST CBX3 CCDC12 CCDC167 CCDC32 CCM2 CCND2 CCNDBP1 CCNG2 CCNI CCR6 CCT3 CCT4 CCT8 CD164 CD2 CD247 CD27 CD28 CD320 CD3D CD3E CD3G CD4 CD53 CD58 CD59 CD63 CD7 CD70 CD74 CD79B CD82 CDC37 CDC42 CDKN2A CENPM CFAP20 CFL1 CFLAR CHCHD2 CHLSN CHMP2A CHMP2B CHMP4A CHMP4B CHMP5 CHURC1 CIAO2B CIRBP CISD2 CISD3 CKLF CLIC1 CLK1 CLTB CMC2 CMTM6 CMTM7 CNBP CNIH1 CNPY2 COA3 COMMD1 COMMD3 COMMD7 COMT COPE COPS6 COPS9 COPZ1 CORO1A CORO1B COX14 COX16 COX17 COX20 COX4I1 COX5A COX5B COX6A1 COX6B1 COX6C COX7A2 COX7A2L COX7B COX7C COX8A COXFA4 CRADD CSK CSNK1A1 CSNK2B CST7 CSTB CTLA4 CTSA CTSC CTSS CUL9 CUTA CWC15 CXCR3 CXCR6 CYBA CYC1 CYFIP2 CYRIB CYTIP DAD1 DAZAP2 DBI DBNL DCTN3 DDOST DDX24 DECR1 DERL1 DESI1 DGUOK DHRS7 DMAC1 DNAJC15 DNAJC8 DNPH1 DOK2 DPY30 DRAP1 DUSP10 DUSP11 DUSP4 DYNC1I2 DYNLL1 DYNLRB1 EAPP EBI3 ECH1 ECHS1 EDF1 EFHD2 EID1 EIF2S2 EIF3D EIF3H EIF3I EIF3J EIF3K EIF4E EIF4G2 EIF6 ELOB ELOC EMC4 EMC6 EMC7 EMP3 ENO1 ENTPD1 ENY2 EPHX2 EPSTI1 ERH ERP44 ETFA ETFB ETHE1 ETV7 EWSR1 EXOSC1 FANK1 FAS FDPS FERMT3 FIBP FIS1 FKBP1A FKBP3 FKBP8 FOXN3 FOXP3 FRMD4B FTL G3BP2 GABARAP GABARAPL1 GABARAPL2 GABPB1 GADD45A GADD45GIP1 GALM GAPDH GATA3 GBP2 GBP4 GBP5 GCHFR GCNT1 GEM GET3 GFUS GHITM GK GLRX GLRX3 GMFG GNG2 GNG5 GPBP1 GPX1 GPX4 GRB2 GRSF1 GSTK1 GSTO1 GTF2A2 GTF3C6 GUK1 H2AJ HACD1 HADHA HADHB HAPLN3 HCLS1 HCST HDIP1 HERPUD1 HIGD1A HIGD2A HIKESHI HINT1 HINT2 HLA-A HLA-B HLA-C HLA-DMA HLA-DPA1 HLA-DPB1 HLA-DQA1 HLA-DQB1 HLA-DRA HLA-DRB1 HLA-DRB5 HLA-E HLA-F HLF HM13 HMGN1 HNRNPA2B1 HNRNPA3 HNRNPC HNRNPDL HNRNPK HNRNPLL HNRNPM HNRNPR HPGD HPRT1 HSBP1 HSD17B10 HSP90AB1 HSP90B1 HSPA1A HSPA1B HSPB1 HSPE1 HTATIP2 IAH1 ICA1 ICAM3 ICOS ID3 IFI27L2 IFI6 IFNAR2 IGFLR1 IK IL10RA IL12RB1 IL1R2 IL21R IL2RA IL2RB IL2RG IL32 ILF2 IQGAP1 ISCU ISG15 ISG20 ISOC1 ITFG1 ITGB1BP1 ITGB2 ITPA JAK1 JPT1 JTB KCNN4 KIF5B KRTCAP2 LAG3 LAIR2 LAMTOR1 LAMTOR2 LAMTOR4 LAMTOR5 LAPTM4A LAPTM4B LARP7 LAT LAYN LBH LCK LDHA LEPROT LGALS1 LGALS3 LIMD2 LMAN1 LMAN2 LPXN LRPAP1 LSM1 LSM10 LSM2 LSM3 LSM6 LSM7 LSP1 LTA LTAP1 LTB LY6E LYST MACROH2A1 MAGEH1 MALT1 MAP1LC3A MAP1LC3B MAP2K3 MAST4 MAT2B MBIP MDH1 MDH2 MEAF6 MED4 MESD MGST3 MICOS10 MICOS13 MIEN1 MORF4L1 MPC2 MPG MRFAP1 MRPL13 MRPL14 MRPL18 MRPL20 MRPL23 MRPL28 MRPL33 MRPL34 MRPL40 MRPL41 MRPL47 MRPL51 MRPL52 MRPL54 MRPL57 MRPS15 MRPS18C MRPS21 MRPS34 MRPS6 MRPS7 MT-ND3 MT-ND5 MT2A MVP MYDGF MYL12A MYL12B MYL6 MYO1G MZB1 N4BP2L1 NAA38 NAMPT NAXE NCF4 NCOR1 NDFIP1 NDFIP2 NDUFA1 NDUFA11 NDUFA12 NDUFA13 NDUFA2 NDUFA3 NDUFA5 NDUFA6 NDUFA8 NDUFA9 NDUFAB1 NDUFAF3 NDUFB1 NDUFB10 NDUFB11 NDUFB2 NDUFB3 NDUFB4 NDUFB5 NDUFB6 NDUFB7 NDUFB9 NDUFC1 NDUFC2 NDUFS3 NDUFS4 NDUFS5 NDUFS6 NDUFS7 NDUFS8 NDUFV2 NECAP2 NEDD8 NEDD9 NFE2L2 NHP2 NICOL1 NINJ1 NINJ2 NME1 NOL7 NOP10 NOP58 NPC2 NRBP1 NSD3 NT5C NT5C3A NUDC NUDT5 NUTF2 OAS1 OAZ1 OCIAD1 OCIAD2 OS9 OST4 OSTF1 OTUD5 P2RY10 PA2G4 PAIP2 PAK2 PAPOLA PARK7 PARP1 PBXIP1 PCBP1 PCED1B PCMT1 PDCD10 PDCD5 PDCD6 PDHB PDIA6 PEBP1 PELI1 PEPD PET100 PFDN2 PFDN4 PFN1 PGK1 PHACTR2 PHB1 PHLDA1 PHPT1 PHTF2 PIM2 PIM3 PIN1 PIN4 PKM PLGRKT PLP2 PMAIP1 PMF1 PMVK POLD4 POLR2E POLR2F POLR2G POLR2I POLR2J POLR2K POLR2L POLR3GL POMP POP5 PPA1 PPIA PPM1G PPP1CA PPP1R11 PPP1R12A PPP1R18 PPP1R7 PPP2CA PPP4C PPT1 PRDM2 PRDX1 PRDX2 PRDX3 PRDX4 PRDX5 PRDX6 PRELID1 PRF1 PRKAR1A PRMT1 PRNP PRPF31 PRR13 PSAP PSMA1 PSMA3 PSMA4 PSMA5 PSMA7 PSMB1 PSMB10 PSMB2 PSMB3 PSMB5 PSMB6 PSMB7 PSMB8 PSMB9 PSMC2 PSMC3 PSMC4 PSMC5 PSMD11 PSMD13 PSMD14 PSMD2 PSMD4 PSMD7 PSMD8 PSMD9 PSME1 PSME2 PTGES3 PTP4A2 PTP4A3 PTPN1 PTPN22 PTPRCAP PTTG1 PYCARD PYURF RAB10 RAB11A RAB11B RAB11FIP1 RAB2A RAB33A RAB5A RAB5C RAB5IF RAB7A RAB9A RABAC1 RAC1 RAC2 RAD23A RALY RAN RANBP1 RAP1A RASSF5 RBBP4 RBBP7 RBM3 RBM8A RBX1 RDX REEP5 REL RER1 REX1BD REXO2 RFTN1 RGS1 RGS10 RHBDD2 RHEB RHOA RHOC RHOG RHOH RNASEH2C RNF114 RNF145 RNF167 RNF181 RNF213 RNF5 ROMO1 RPA3 RPL22L1 RPN2 RPS19BP1 RPS26 RPS27L RSRC2 RSU1 RTF1 RTF2 RTKN2 RTRAF S100A4 S100A6 SAMSN1 SAP18 SAR1B SAT1 SCAMP2 SCAND1 SCP2 SDF2L1 SDF4 SDHA SDHC SEC11A SEC11C SEC14L1 SEC61B SEC61G SEC62 SELENOH SELENOS SELENOT SELENOW SELL SERBP1 SERF2 SERPINB1 SERPINB9 SF3B1 SF3B5 SF3B6 SFT2D1 SH2D1A SH2D2A SH3BGRL SH3BGRL3 SH3GLB1 SH3KBP1 SHKBP1 SIRPG SIT1 SKAP1 SKP1 SLAMF1 SLC25A11 SLC25A3 SLC25A5 SLC3A2 SLIRP SMARCE1 SMIM12 SMS SNAPIN SNF8 SNRPB SNRPC SNRPD1 SNRPD3 SNRPE SNRPF SNRPG SNU13 SNX2 SNX3 SNX5 SOD1 SON SOX4 SP100 SP110 SPAG7 SPATS2L SPCS1 SPCS2 SPOCK2 SQOR SQSTM1 SRA1 SRI SRP14 SRP19 SRP9 SRSF7 SSBP1 SSNA1 SSR4 ST13 STAM STAT3 STING1 STK17B STMP1 STN1 STOML2 STX11 STX8 SUB1 SUMO1 SUMO2 SUMO3 SURF4 SUSD3 SYF2 SYNGR2 TAGLN2 TALDO1 TANK TAP1 TAX1BP1 TBC1D10C TBC1D4 TBCA TBCB TCEA1 TCF25 TERF2IP THOC7 THRAP3 THYN1 TIGIT TIMM13 TIMM8B TIPRL TM2D3 TM9SF2 TMA7 TMBIM6 TMCO1 TMED10 TMED2 TMED3 TMED9 TMEM134 TMEM154 TMEM179B TMEM208 TMEM219 TMEM230 TMEM256 TMEM258 TMEM50A TMEM59 TMEM9B TMSB10 TMX1 TNFRSF18 TNFRSF1B TNFRSF25 TNFRSF4 TNFRSF9 TNIP1 TNIP2 TOMM22 TPI1 TPM3 TPM4 TPP1 TPR TRAF1 TRAF3 TRAF3IP3 TRAM1 TRAPPC1 TRAPPC2L TRAPPC3 TRAPPC4 TRIB2 TRIR TRMT112 TSC22D4 TSPO TSTD1 TTC39C TUBB TUFM TXN TXN2 TXNDC11 TXNDC12 TXNDC17 TYMP UBB UBC UBE2B UBE2D2 UBE2D3 UBE2I UBE2L6 UBE2N UBE2V2 UBL5 UBXN1 UBXN4 UCP2 UFC1 UGP2 UQCR10 UQCRB UQCRC1 UQCRC2 UQCRFS1 UQCRH UQCRQ USP15 UXS1 VAMP5 VAMP8 VAPA VCF1 VCP VDAC1 VDAC2 VMA21 VPS28 VTI1B WDR1 WDR33 WDR83OS XRCC5 XRCC6 YIF1A YIPF6 YWHAB YWHAE YWHAH ZBTB32 ZBTB38 ZC2HC1A ZCRB1 ZDHHC12 ZFAND5 ZMAT2 ZNF281 ZNF292 ZNF688 ZNF706 ZNHIT1
